Paper: PMC4664757 (part 4 of 13)
Source: Rummagene, which extracts columns of genes from supplementary tables. Genes are given as human symbols even where the study used another organism, and not in the table's order.

Column: mmc2.xlsx-R11H12-Human_Gene
Genes (649): A2ML1, AAAS, AACS, ABCB9, ABCC9, ABCD2, ABTB3, ACACB, ACAD10, ACADS, ACRBP, ACSM4, ACSS3, ACTR6, ACVR1B, ADAMTS20, ADCY6, ADGRD1, ADIPOR2, AEBP2, AKAP3, ALDH2, AMN1, ANAPC5, ANAPC7, ANKRD33, ANKRD52, ANKS1B, ANO2, ANO4, ANO6, APAF1, APOBEC1, APOF, APOLD1, APPL2, AQP5, ARF3, ARHGDIB, ARID2, ART4, ASCL4, ASIC1, ATF1, ATF7, ATF7IP, ATG101, ATP23, ATP2B1, ATP5MC2, ATP6V0A2, ATXN2, B4GALNT1, B4GALNT3, BAZ2A, BBS10, BCAT1, BCL2L14, BCL7A, BEST3, BICD1, BICDL1, BIN2, BLTP3B, BMAL2, BORCS5, BRAP, BRI3BP, C12orf42, C12orf56, C12orf60, C12orf75, C1QL4, C1R, C1RL, C2CD5, CACNA1C, CACNA2D4, CACNB3, CALCOCO1, CAMKK2, CAND1, CAPRIN2, CAPS2, CBX5, CCDC184, CCDC38, CCDC60, CCDC62, CCDC63, CCDC77, CCDC91, CCND2, CCNT1, CCT2, CD163L1, CD4, CD9, CDK17, CDKN1B, CELA1, CEP290, CEP83, CERS5, CFAP251, CFAP73, CHD4, CHST11, CIT, CKAP4, CLEC12A, CLEC1A, CLEC2A, CLEC2B, CLEC4E, CLEC6A, CLEC7A, CLEC9A, CLIP1, CMKLR1, CNOT2, CNPY2, CNTN1, COL2A1, COPS7A, COQ5, CORO1C, COX14, CPM, CPNE8, CPSF6, CRACR2A, CRADD, CREBL2, CRY1, CS, CSRNP2, CTDSP2, CUX2, DAZAP2, DBX2, DCN, DCP1B, DCTN2, DDX11, DDX23, DDX54, DDX55, DENND5B, DENR, DEPDC4, DERA, DIABLO, DIP2B, DNAH10, DNAI7, DNAJC14, DNAJC22, DNM1L, DPY19L2, DRAM1, DRC10, DTX1, DTX3, DUSP16, DUSP6, DYNLL1, DYRK2, DYRK4, E2F7, EEA1, EEF1AKMT3, ELK3, EMP1, EPS8, EPYC, ERBB3, ERC1, ERGIC2, ERP27, ESPL1, ETNK1, ETV6, FAIM2, FAM186A, FAM186B, FAM216A, FAM222A, FAM234B, FAR2, FBXL14, FBXO21, FBXW8, FERRY3, FGD4, FGD6, FGF23, FGF6, FGFR1OP2, FKBP11, FMNL3, FOXM1, FRS2, GALNT6, GALNT8, GAS2L3, GCN1, GDF11, GIT2, GLIPR1L1, GLIPR1L2, GLS2, GLT1D1, GLT8D2, GNB3, GNPTAB, GNS, GPD1, GPR19, GPRC5A, GPRC5D, GRIN2B, GRIP1, GSG1, GTSF1, GUCY2C, GXYLT1, GYS2, HAL, HCAR3, HCFC2, HDAC7, HEBP1, HECTD4, HELB, HIGD1C, HIP1R, HMGA2, HNF1A, HNRNPA1, HOXC8, HPD, HRK, HSD17B6, HSP90B1, HSPB8, HVCN1, IFFO1, IFT81, IGF1, IKBIP, IKZF4, IL22, IL26, ING4, INHBC, INHBE, INTS13, IPO8, IQSEC3, IRAG2, IRAK3, IRAK4, ITGA5, ITGA7, ITPR2, KCNA1, KCNA6, KCNC2, KCNJ8, KCNMB4, KCTD10, KDM2B, KDM5A, KICS2, KIF21A, KIF5A, KITLG, KLHL42, KLRC1, KLRF1, KLRG1, KMT2D, KMT5A, KNTC1, KRAS, KRT5, KRT6A, KRT7, KRT71, KRT74, KRT75, KRT77, KRT78, KRT79, KRT8, KRT82, KRT83, KRT84, KSR2, LAG3, LARP4, LDHB, LEMD3, LETMD1, LGR5, LHX5, LIMA1, LIN7A, LMBR1L, LMNTD1, LMO3, LPAR5, LRIG3, LRP1, LRP6, LRRC43, LRRIQ1, LRRK2, LRTM2, LTA4H, LTBR, LUM, LYLDT1, MAGOHB, MANSC1, MAPKAPK5, MCRS1, MDM2, MED13L, MED21, METAP2, METTL25, MFAP5, MGAT4C, MGST1, MLXIP, MMAB, MON2, MORN3, MPHOSPH9, MRPL42, MRPS35, MSRB3, MTERF2, MTRFR, MUC19, MVK, MYBPC1, MYG1, MYL2, MYL6B, MYO1A, MYO1H, NAA25, NAB2, NACA, NAP1L1, NAV3, NCAPD2, NCKAP1L, NCKAP5L, NCOR2, NDUFA12, NDUFA9, NEDD1, NELL2, NEUROD4, NFE2, NFYB, NINJ2, NOS1, NR1H4, NR2C1, NR4A1, NT5DC3, NTF3, NTN4, NUAK1, NUDT4, NUDT4B, NUP107, NUP37, OAS2, OAS3, OASL, OLR1, OR6C4, OR6C76, ORAI1, OS9, OSBPL8, OTOGL, OVCH1, P2RX4, P2RX7, P3H3, PA2G4, PAH, PAN2, PARP11, PARPBP, PAWR, PCBP2, PCED1B, PDE1B, PDE3A, PDZRN4, PEX5, PFDN5, PFKM, PHETA1, PHLDA1, PIK3C2G, PITPNM2, PKP2, PLBD1, PLBD2, PLCZ1, PLEKHA5, PLEKHG7, PLXNC1, POC1B, POLR3B, POU6F1, PPFIA2, PPFIBP1, PPHLN1, PPM1H, PPP1CC, PPP1R12A, PPP1R1A, PPTC7, PRDM4, PRH1, PRICKLE1, PRIM1, PRKAB1, PRMT8, PRPF40B, PSMD9, PTGES3, PTPN11, PTPRB, PTPRO, PTPRQ, PTPRR, PUS7L, PWP1, PXN, PYM1, PYROXD1, PZP, R3HDM2, RAB3IP, RAB5B, RACGAP1, RAD51AP1, RAD52, RAN, RAP1B, RAPGEF3, RASAL1, RASSF3, RASSF8, RASSF9, RBM19, RBMS2, RECQL, REDIC1, RERG, RERGL, RESF1, RFLNA, RFX4, RHNO1, RHOF, RIC8B, RILPL1, RILPL2, RIMBP2, RIMKLB, RLIG1, RNF10, RNF34, RNFT2, RPH3A, RPL6, RPLP0, RSRC2, RXYLT1, SARNP, SART3, SAXO6, SBNO1, SCAF11, SCARB1, SCN8A, SCNN1A, SCYL2, SDR9C7, SDS, SDSL, SENP1, SETD1B, SFSWAP, SH2B3, SINHCAF, SLC11A2, SLC15A5, SLC16A7, SLC17A8, SLC2A13, SLC2A14, SLC2A3, SLC38A1, SLC38A2, SLC38A4, SLC41A2, SLC4A8, SLC5A8, SLC6A12, SLC6A13, SLC6A15, SLC8B1, SLCO1A2, SLCO1B1, SLCO1C1, SMARCC2, SMARCD1, SMCO2, SMCO3, SMUG1, SNRNP35, SNRPF, SOAT2, SOX5, SP1, SP7, SPATS2, SPIC, SPMIP11, SPPL3, SPRING1, SPRYD4, SRGAP1, SRRM4, SSH1, SSPN, ST8SIA1, STAB2, STAC3, STK38L, STRAP, STYK1, SUDS3, SVOP, SYT1, SYT10, TAC3, TAFA2, TAMALIN, TAOK3, TAS2R30, TBC1D15, TBC1D30, TBK1, TBX3, TBX5, TCP11L2, TCTN1, TDG, TEAD4, TESC, TESPA1, TFCP2, THAP2, TIGAR, TIMELESS, TM7SF3, TMBIM4, TMBIM6, TMCC3, TMED2, TMEM116, TMEM117, TMEM120B, TMEM132B, TMEM132C, TMEM132D, TMEM233, TMEM263, TMEM52B, TMPO, TMPRSS12, TMT1A, TMTC1, TMTC2, TMTC3, TNFRSF1A, TNS2, TPCN1, TPH2, TRAFD1, TRHDE, TRIAP1, TRPV4, TSFM, TSPAN11, TSPAN9, TUBA1C, TULP3, TXNRD1, UBC, UBE2N, UBE3B, UNG, UQCC6, USP15, USP30, USP44, UTP20, VDR, VEZT, VPS29, VPS33A, VPS37B, VSIG10, VWF, WASHC3, WASHC4, WBP11, WIF1, WNK1, WNT1, WNT5B, WSB2, WSCD2, XPOT, YAF2, YBX3, ZBTB39, ZC3H11D, ZCCHC8, ZDHHC17, ZFC3H1, ZNF385A, ZNF641, ZNF664

Column: mmc2.xlsx-R11H12-Chinese; mmc2.xlsx-R11H12-Human
Genes (146): ABCB9, ACADS, ADAMTS20, ADIPOR2, ATF1, BORCS5, BRAP, CACNB3, CAND1, CBX5, CCT2, CD9, CDK17, CHST11, CLEC1A, CLEC2B, CLEC6A, CLEC9A, CNOT2, CNTN1, COPS7A, COX14, CRADD, CREBL2, CRY1, CTDSP2, DDX23, DRAM1, DUSP6, DYRK2, ELK3, EPS8, EPYC, ETV6, FAM222A, FAR2, FBXL14, FGFR1OP2, GIT2, GLT8D2, GXYLT1, HCFC2, HEBP1, HNRNPA1, HSD17B6, HSP90B1, HSPB8, IGF1, IPO8, IRAK4, KCTD10, KLRF1, KRAS, KRT7, LDHB, LEMD3, LMO3, LRP6, LTBR, LUM, MAGOHB, MANSC1, MAPKAPK5, MDM2, MED13L, MED21, METAP2, MRPS35, MSRB3, MYL6B, NDUFA12, NELL2, NFE2, NFYB, NTN4, NUDT4, NUP107, OLR1, OR6C4, OSBPL8, PARP11, PDE1B, PLXNC1, POC1B, POLR3B, PPFIA2, PPFIBP1, PPP1CC, PPP1R12A, PPP1R1A, PPTC7, PRDM4, PRKAB1, PTGES3, PTPN11, PTPRQ, RACGAP1, RAP1B, RASSF8, RBMS2, RERG, RFLNA, RFX4, RIMKLB, RNF10, RNF34, RPLP0, SCYL2, SLC11A2, SLC2A3, SLC38A1, SLC38A2, SLC4A8, SLCO1A2, SMUG1, SP1, SPPL3, SPRYD4, SSPN, STAC3, STK38L, STYK1, SVOP, TBK1, TCP11L2, TESC, TFCP2, THAP2, TMBIM6, TMEM117, TMPO, TPH2, TRAFD1, TSPAN11, TXNRD1, USP15, USP30, VEZT, VPS33A, VWF, WBP11, WIF1, XPOT, YAF2, ZDHHC17, ZNF664

Column: mmc2.xlsx-R12_13H2-Chinese_Gene
Genes (255): ACKR3, ACTR2, ACVR1, ACVR1C, ADCY3, ADD2, AFTPH, AGAP1, ANXA4, AOX1, ARHGAP15, ARHGAP25, ARL6IP6, ARPC2, ASB1, ASB3, ATG16L1, ATG9A, ATP6V1E2, ATRAID, BBS5, BCS1L, BMPR2, BOLA3, BOLL, C1D, C1QL2, CAB39, CACNB4, CAMSAP2, CAPG, CAVIN2, CCT7, CD28, CDC42EP3, CDH7, CERS6, CFAP36, CHAC2, CHST10, CMKLR2, CNPPD1, CNRIP1, COL3A1, COPS7B, CREB1, CREG2, CRYGA, CRYGC, CSRNP3, CSRP1, CTLA4, CTNNA2, CUL3, CYBRD1, CYP1B1, CYP27A1, CYRIA, DDX1, DNAAF10, DNAJB2, DNAJC10, DNAJC27, DPP10, DPP4, DYNC1I2, EHBP1, EHD3, EIF2AK2, EIF4E2, EIF5B, EMILIN1, EMX1, EPCAM, EPHA4, ERCC3, ERLEC1, EVA1A, FAM161A, FAM168B, FBXO11, FOSL2, FOXN2, FRZB, GCFC2, GFPT1, GGCX, GLYAT, GMPPA, GORASP2, GPD2, GTF3C3, HADHA, HNMT, HPCAL1, HSPD1, HTRA2, HYCC2, IAH1, ICOS, IDH1, IFIH1, IFT172, IKZF2, IL1A, IL1R2, ING5, INPP4A, INSIG2, ITGA6, ITGAV, KANSL3, KCNG3, KCNIP3, KCNJ3, KIF3C, KLHL23, LANCL1, LBH, LYPD6, MAT2A, MBD5, MCM6, METTL21A, MFSD6, MGAT4A, MMADHC, MMP20, MOB4, MPHOSPH10, MREG, MRPS9, MSH6, MSTN, MTA3, MTX2, MXD1, MYO1B, MYT1L, MZT2B, NAB1, NCKAP1, NFE2L2, NHEJ1, NIF3L1, NMI, NOP58, NUP35, NYAP2, ODC1, OLA1, OR51A4, OR51G2, ORMDL1, OSGEPL1, PAIP2B, PDE1A, PDE6D, PDIA6, PELI1, PEX13, PHOSPHO2, PID1, PKP4, PLCL1, PNO1, POLE4, POLR1B, POLR2D, PPIG, PPM1B, PPP1CB, PREPL, PRKCE, PRKD3, PRKRA, PSMD1, PSMD14, PTPN4, PTRHD1, QTMAN, RAB1A, RALB, RASGRP3, RETREG2, RFTN2, RND3, RNF103, ROCK2, RPIA, RPS27A, RSAD2, RTKN, RTN4, SCG2, SELENOI, SEMA4C, SESTD1, SF3B1, SH3BP4, SLC19A3, SLC20A1, SLC25A12, SLC39A10, SLC4A10, SLC5A6, SLC8A1, SNRNP27, SNRPG, SOCS5, SPATS2L, SPOPL, SPRED2, SPTBN1, SRSF7, ST3GAL5, STAMBP, STARD7, STAT1, STK16, STRADB, SUMO1, SUMO3, TACR1, TANK, TEX261, TFPI, TIA1, TM4SF20, TMEM182, TNFAIP6, TNNT2, TP53I3, TRAK2, TRIM54, TSLIG3A, TTC32, TTL, TXNDC9, TYW5, UBE2E3, UBE2F, UGP2, UGT1A1, UNC50, USP39, VAMP8, VPS54, WDR12, WDSUB1, XPO1, XRCC5, YIPF4, YPEL5, ZC3H15

Column: mmc2.xlsx-R12_13H2-Human_Gene
Genes (886): AAK1, AAMP, ABCA12, ABCB11, ABCB6, ABCG5, ABCG8, ABHD1, ABI2, ACADL, ACMSD, ACOXL, ACP1, ACSL3, ACTG2, ACTR2, ACTR3, ACVR1, ACVR1C, ACVR2A, ACYP2, ADAM17, ADAM23, ADCY3, ADD2, ADGRF3, AFF3, AFTPH, AGAP1, AGBL5, AGFG1, AGPS, AKAP19, ALK, ALKAL2, ALMS1, ALS2, AMER3, AMMECR1L, ANAPC1, ANKAR, ANKMY1, ANKRD30BL, ANKRD36, ANKRD36B, ANKRD44, ANKRD53, ANKZF1, ANO7, ANTXR1, ANXA4, AOX1, AP1S3, APLF, APOB, AQP12A, ARHGAP15, ARHGAP25, ARL5A, ARL6IP6, ARMC9, ASAP2, ASB1, ASB18, ASB3, ASIC4, ASNSD1, ASXL2, ATAD2B, ATF2, ATG16L1, ATG4B, ATG9A, ATIC, ATL2, ATOH8, ATP5MC3, ATP6V1B1, ATP6V1C2, ATP6V1E2, AUP1, B3GALT1, B3GNT2, BABAM2, BARD1, BAZ2B, BCL11A, BIN1, BIRC6, BMP10, BMPR2, BOLA3, BOLL, BUB1, C2orf15, C2orf42, C2orf66, C2orf69, C2orf72, C2orf78, C2orf80, C2orf81, C2orf92, CAB39, CACNB4, CAD, CALCRL, CALM2, CAMKMT, CAPG, CAPN13, CAPN14, CARF, CASP10, CASP8, CATIP, CATSPERT, CAVIN2, CCDC138, CCDC141, CCDC148, CCDC150, CCDC85A, CCDC88A, CCDC93, CCNT2, CCNYL1, CCT4, CCT7, CD207, CD28, CDC42EP3, CDK15, CEBPZ, CENPA, CENPO, CEP68, CERKL, CERS6, CFAP210, CFAP221, CFAP36, CFAP65, CFLAR, CGREF1, CHN1, CHRNG, CHST10, CIAO1, CIB4, CIMIP2C, CIMIP6, CIRSR, CKAP2L, CLASP1, CLHC1, CLIP4, CLK1, CMKLR2, CMPK2, CNGA3, CNOT11, CNOT9, CNRIP1, CNTNAP5, COA5, COBLL1, COL3A1, COL4A3, COL4A4, COL5A2, COL6A3, COMMD1, COPS7B, COPS8, CPO, CPS1, CPSF3, CRACDL, CREB1, CREG2, CRIM1, CRIPT, CRYGB, CSRNP3, CTDSP1, CTLA4, CTNNA2, CUL3, CWC22, CYBRD1, CYP1B1, CYP20A1, CYP26B1, CYP27A1, CYP27C1, CYRIA, CYS1, CYTIP, D2HGDH, DAPL1, DARS1, DAW1, DCAF17, DCTN1, DDX1, DDX18, DEMA1, DGKD, DGUOK, DHRS9, DHX57, DIS3L2, DLX1, DLX2, DNAAF10, DNAH6, DNAH7, DNAJC10, DNAJC27, DNER, DNMT3A, DOCK10, DOK1, DPP10, DPP4, DPY30, DPYSL5, DQX1, DRC1, DRC11, DTNB, DTYMK, DYNC1I2, DYNC2LI1, DYSF, DYTN, E2F6, ECRG4, EFEMP1, EFHD1, EFR3B, EHBP1, EHD3, EIF2AK2, EIF2AK3, EIF4E2, EIF5B, EIPR1, ELMOD3, EMILIN1, EML4, EML6, EPAS1, EPB41L5, EPC2, EPCAM, EPHA4, ERBB4, ERCC3, ERFE, ERLEC1, ESPNL, ETAA1, EVA1A, EXOC6B, FAHD2B, FAM117B, FAM124B, FAM161A, FAM171B, FAM228B, FANCL, FAP, FARP2, FARSB, FASTKD2, FBXO11, FBXO36, FEZ2, FHL2, FIGLA, FIGN, FKBP1B, FKBP7, FLACC1, FMNL2, FN1, FNDC4, FOSL2, FOXD4L1, FOXN2, FRZB, FSHR, FSIP2, FTCDNL1, FZD5, FZD7, G6PC2, GALM, GALNT13, GALNT14, GALNT3, GALNT5, GAREM2, GCA, GCC2, GCFC2, GCG, GCKR, GEN1, GFPT1, GIGYF2, GKN1, GKN2, GLB1L, GLI2, GLS, GMCL1, GNLY, GORASP2, GPAT2, GPATCH11, GPC1, GPD2, GPN1, GPR155, GPR35, GPR39, GPR75-ASB3, GRB14, GREB1, GRHL1, GTF2A1L, GTF3C2, GTF3C3, GULP1, GYPC, HAAO, HADHA, HADHB, HAT1, HDAC4, HDLBP, HEATR5B, HECW2, HES6, HIBCH, HJURP, HK2, HNMT, HNRNPA3, HNRNPLL, HOXD1, HOXD13, HOXD3, HPCAL1, HS1BP3, HS6ST1, HSPE1-MOB4, HTR2B, HYCC2, ICA1L, ICOS, IDH1, IFIH1, IFT172, IFT54, IGFBP2, IGFBP5, IHH, IKZF2, IL1A, IL1R1, IL1R2, IL33R, IL36B, IL36G, IL36R, ILKAP, IMMT, ING5, INHBB, INO80D, INPP1, INPP4A, INPP5D, INSIG2, IRS1, ITGA4, ITGA6, ITGAV, ITGB1BP1, ITGB6, ITM2C, ITPRID2, ITSN2, IWS1, KANSL1L, KCMF1, KCNG3, KCNH7, KCNJ3, KCNK12, KCNS3, KCTD18, KDM3A, KHK, KIAA2012, KIDINS220, KIF1A, KIF3C, KIF5C, KLF7, KLHL23, KLHL29, KLHL41, KRCC1, KYNU, LANCL1, LAPTM4A, LBH, LCLAT1, LCT, LDAH, LGALSL, LHCGR, LIMS1, LIMS2, LIMS3, LNPK, LONRF2, LOXL3, LPIN1, LRP1B, LRP2, LRPPRC, LRRFIP1, LRRTM1, LRRTM4, LTBP1, LY75, LY75-CD302, LYG1, LYPD6, LYPD6B, M1AP, MAL, MAP2, MAP3K19, MAP3K2, MAP3K20, MAP4K3, MAP4K4, MAPRE3, MARCO, MARS2, MATN3, MBD5, MBOAT2, MCFD2, MCM6, MDH1B, MEIS1, MEMO1, MERTK, METAP1D, METTL21A, METTL8, MFF, MFSD6, MGAT4A, MGAT5, MITD1, MLPH, MMADHC, MOB1A, MOB4, MOGAT1, MORN2, MPP4, MPV17, MREG, MROH2A, MRPL30, MRPS5, MRPS9, MSH2, MSH6, MTA3, MTERF4, MTHFD2, MTIF2, MTX2, MXD1, MYL1, MYO1B, MYO3B, MYO7B, MYT1L, NAB1, NABP1, NBAS, NBEAL1, NCK2, NCKAP1, NCOA1, NDUFA10, NDUFAF7, NDUFB3, NDUFS1, NEB, NEMP2, NEU2, NFE2L2, NFU1, NGEF, NHEJ1, NIF3L1, NLRC4, NMI, NOL10, NOP58, NOSTRIN, NPAS2, NPPC, NRBP1, NRP2, NRXN1, NT5C1B, NT5C1B-RDH14, NTSR2, NUP35, NXPH2, NYAP2, OBSL1, ODC1, OLA1, ORC2, ORC4, ORMDL1, OSBPL6, OSR1, OTOF, PAIP2B, PAPOLG, PARD3B, PASK, PAX3, PAX8, PCYOX1, PDE11A, PDE1A, PDE6D, PDIA6, PDK1, PECR, PELI1, PER2, PEX13, PGAP1, PHOSPHO2-KLHL23, PID1, PIGF, PIKFYVE, PJVK, PKDCC, PKP4, PLA2R1, PLB1, PLCL1, PLEK, PLEKHA3, PLEKHH2, PLEKHM3, PMS1, PNKD, PNO1, PNPT1, POLR1A, POLR1B, POTEF, POTEJ, PPIG, PPIL3, PPM1B, PPP1CB, PPP1R1C, PPP1R21, PPP3R1, PPP4R3B, PREPL, PRKAG3, PRKCE, PRKD3, PRKRA, PRPF40A, PSD4, PSMD1, PSMD14, PSME4, PTCD3, PTH2R, PTPN4, PUM2, PUS10, PXDN, QPCT, QTMAN, R3HDM1, RAB10, RAB11FIP5, RAB17, RAB1A, RAB3GAP1, RABL2A, RAD51AP2, RALB, RAMP1, RANBP2, RAPGEF4, RAPH1, RASGRP3, RBKS, RBM43, RBM44, RBM45, RBMS1, REEP1, REG3A, REL, RESP18, RETREG2, REV1, RFTN2, RFX8, RGPD1, RGPD2, RGPD3, RGPD4, RGPD5, RGPD6, RGPD8, RHBDD1, RHOQ, RIF1, RMDN2, RND3, RNF103-CHMP3, RNF144A, RNF149, RNF181, RNF25, ROCK2, RPE, RPL31, RPL37A, RRM2, RSAD2, RTKN, RTN4, SAG, SANBR, SAP130, SATB2, SCLY, SCN1A, SCN2A, SCN3A, SCN7A, SCN9A, SCRN3, SCTR, SDC1, SELENOI, SEMA4C, SEMA4F, SERPINE2, SERTAD2, SESTD1, SF3B1, SF3B6, SFT2D3, SFXN5, SGO2, SGPP2, SH2D6, SH3BP4, SH3RF3, SH3YL1, SIX3, SLC16A14, SLC19A3, SLC1A4, SLC20A1, SLC25A12, SLC35F5, SLC35F6, SLC38A11, SLC39A10, SLC3A1, SLC40A1, SLC4A10, SLC4A1AP, SLC4A5, SLC5A6, SLC5A7, SLC67A2, SLC8A1, SLC9A2, SLC9A4, SMARCAL1, SMC6, SMYD1, SNED1, SNRNP200, SNRPG, SNTG2, SNX17, SOCS5, SOX11, SP100, SP110, SP140, SP140L, SP3, SPAG16, SPAST, SPATA31H1, SPATS2L, SPC25, SPDYA, SPEG, SPHKAP, SPOPL, SPP2, SPRED2, SPTBN1, SRBD1, ST3GAL5, ST6GAL2, STAM2, STAMBP, STAT1, STAT4, STK11IP, STK17B, STK36, STK39, STON1, STON1-GTF2A1L, STPG4, STRADB, STRN, SUCLG1, SULT1C2, SULT1C3, SULT6B1, SUMO1, SUPT7L, TACR1, TAF1B, TANC1, TANK, TBC1D8, TBR1, TCF23, TCF7L1, TET3, TEX261, TEX44, TFCP2L1, TFPI, TGFA, TGFBRAP1, TGOLN2, THADA, THAP4, THNSL2, THSD7B, THUMPD2, TIA1, TIMCC, TLK1, TM4SF20, TMEFF2, TMEM127, TMEM131, TMEM150A, TMEM163, TMEM169, TMEM182, TMEM185B, TMEM198, TMEM237, TMEM37, TMEM87B, TMSB10, TNFAIP6, TNP1, TNS1, TOGARAM2, TPO, TRABD2A, TRAK2, TRAPPC12, TRIB2, TRIP12, TRPM8, TSGA10, TSLIG2, TSN, TSPYL6, TTC21B, TTC27, TTC7A, TTL, TTLL4, TTN, TWIST2, TYW5, UBE2E3, UBE2F, UBR3, UBXN2A, UBXN4, UGGT1, UGP2, UGT1A1, UGT1A10, UGT1A3, UGT1A4, UGT1A5, UGT1A6, UGT1A7, UGT1A8, UGT1A9, UNC80, UPP2, USP34, USP37, USP39, USP40, UXS1, VAMP5, VAX2, VIL1, VIT, VPS54, VRK2, VSNL1, VWA3B, VWC2L, WDCP, WDFY1, WDPCP, WDR12, WDR33, WDR35, WDR43, WDR54, WDR75, WDSUB1, WIPF1, WNT10A, WNT6, XDH, XIRP2, XPO1, XRCC5, YIPF4, YWHAQ, ZC3H15, ZC3H6, ZC3H8, ZDBF2, ZEB2, ZFP36L2, ZNF142, ZNF385B, ZNF512, ZNF638, ZNF804A, ZNG1B, ZRANB3, ZSWIM2

Column: mmc2.xlsx-R12_13H2-Chinese; mmc2.xlsx-R12_13H2-Human
Genes (193): ACTR2, ACVR1, ACVR1C, ADCY3, ADD2, AFTPH, AGAP1, ANXA4, AOX1, ARHGAP15, ARHGAP25, ARL6IP6, ASB1, ASB3, ATG16L1, ATG9A, ATP6V1E2, BMPR2, BOLA3, BOLL, CAB39, CACNB4, CAPG, CAVIN2, CCT7, CD28, CDC42EP3, CHST10, CMKLR2, CNRIP1, COL3A1, COPS7B, CREB1, CREG2, CSRNP3, CTLA4, CTNNA2, CUL3, CYBRD1, CYP1B1, CYP27A1, CYRIA, DDX1, DNAAF10, DNAJC10, DNAJC27, DPP10, DPP4, DYNC1I2, EHBP1, EHD3, EIF2AK2, EIF4E2, EIF5B, EMILIN1, EPCAM, EPHA4, ERCC3, ERLEC1, FAM161A, FBXO11, FOSL2, FOXN2, FRZB, GFPT1, GORASP2, GPD2, GTF3C3, HADHA, HNMT, HPCAL1, HYCC2, ICOS, IDH1, IFIH1, IFT172, IKZF2, IL1A, IL1R2, ING5, INPP4A, INSIG2, ITGA6, ITGAV, KCNG3, KCNJ3, KIF3C, KLHL23, LANCL1, LBH, LYPD6, MBD5, MCM6, METTL21A, MFSD6, MGAT4A, MMADHC, MREG, MRPS9, MSH6, MTA3, MTX2, MXD1, MYO1B, MYT1L, NAB1, NCKAP1, NFE2L2, NHEJ1, NIF3L1, NMI, NOP58, NUP35, ODC1, OLA1, ORMDL1, PAIP2B, PDE1A, PDE6D, PDIA6, PELI1, PEX13, PID1, PKP4, PLCL1, PNO1, POLR1B, PPIG, PPM1B, PPP1CB, PREPL, PRKCE, PRKD3, PRKRA, PSMD1, PSMD14, PTPN4, QTMAN, RAB1A, RALB, RASGRP3, RETREG2, RFTN2, RND3, ROCK2, RSAD2, RTKN, RTN4, SELENOI, SEMA4C, SESTD1, SF3B1, SH3BP4, SLC19A3, SLC20A1, SLC25A12, SLC39A10, SLC4A10, SLC5A6, SLC8A1, SNRPG, SOCS5, SPATS2L, SPOPL, SPRED2, SPTBN1, ST3GAL5, STAMBP, STAT1, STRADB, SUMO1, TACR1, TANK, TEX261, TFPI, TIA1, TM4SF20, TMEM182, TNFAIP6, TRAK2, TTL, UBE2E3, UBE2F, UGP2, UGT1A1, USP39, VPS54, WDR12, WDSUB1, XPO1, XRCC5, YIPF4, ZC3H15

Column: mmc2.xlsx-R14H11-Chinese_Gene
Genes (203): AAMDC, AASDHPPT, ACAT1, ACCS, ACER3, ALKBH3, ANKRD49, ANO3, AQP11, ARCN1, ART5, ASRGL1, ATP5MG, BACE1, BARX2, BMAL1, BSCL2, BTBD10, C2CD2L, CAPN1, CARS1, CASP12, CASP4, CBL, CCDC86, CCDC90B, CCND1, CD59, CDC42EP2, CFL1, CHID1, CHORDC1, CHRM1, CHRM4, CLP1, CLPB, COMMD9, CREBZF, CSTF3, CTNND1, CTSC, CTTN, CWC15, DCUN1D5, DDB2, DDI1, DKK3, DLAT, DNAJC24, EED, EHD1, EI24, EIF1AD, ELF5, ELMOD1, F2, FADS2, FAM168A, FAM76B, FBXO3, FCHSD2, FEN1, FEZ1, FGF3, FHIP1B, FRMD8, FXYD6, FZD4, GANAB, GAS2, GPR83, HARBI1, HINFP, HMBS, IL18, ILK, INPPL1, JAML, KBTBD4, KCNC1, KCNJ11, KDM2A, KMT5B, LAMTOR1, LGR4, LIN7C, LMO2, LPAR1, LRTOMT, LTO1, MACROD1, MAP3K11, MED17, METTL15, MPPED2, MRPL16, MRPL23, MRPL49, MS4A7, MTA2, MTMR2, NDUFS3, NDUFS8, OR4D6, OR51B5, OR51E2, OR52M1, OR52N4, OR52W1, OR5A2, OR6M1, OR8K1, OSBP, OVOL1, PAAF1, PAFAH1B2, PATE2, PATE4, PAX6, PC, PDE2A, PELI3, PGAP2, PGM2L1, PGR, PHF21A, PICALM, PIWIL4, PLAAT3, PLAAT5, POLA2, PPME1, PRCP, PRPF19, PRR5L, PRSS23, PSMA1, PTPMT1, PTS, PYGM, QSER1, RAB30, RAB6A, RAG1, RASGRP2, REXO2, RHOG, RIC3, RNF121, RNF141, RPS13, RRM1, SCN2B, SCN3B, SDHD, SERPINH1, SESN3, SIAE, SIRAL1, SLC1A2, SLC22A6, SLC22A8, SLC35F2, SLC37A4, SLC6A3, SLCO2B1, SPCS2, SPON1, SRSF8, SSRP1, ST3GAL4, STIM1, STT3A, STX5, TAF1D, TBCEL, TCP11L1, TERT, THY1, TIMM8B, TMEM123, TMEM126A, TMX2, TOLLIP, TRAF6, TRIM21, TRIM22, TRIM29, TRIM3, TRIM34, TRIM44, TRIM5, TRIM6, TRIM68, TSG101, TSPAN18, TTC9C, UBASH3B, USP2, VPS26B, YIF1A, YPEL4, ZBTB16

Column: mmc2.xlsx-R14H11-Human_Gene
Genes (659): AAMDC, AASDHPPT, ABCC8, ABCG4, ABTB2, ACAD8, ACCS, ACCSL, ACER3, ACRV1, ACTN3, ADAMTS8, ADM, AGBL2, AHNAK, AKIP1, ALDH3B1, ALG9, ALKBH3, ALKBH8, ALX4, AMBRA1, AMOTL1, AMPD3, ANAPC15, ANGPTL5, ANKRD42, ANKRD49, ANO1, ANO3, ANO5, AP2A2, AP5B1, APBB1, API5, APIP, APLP2, APOA1, AQP11, ARAP1, ARCN1, ARFIP2, ARHGAP1, ARHGAP20, ARHGAP42, ARHGEF12, ARHGEF17, ARL14EP, ARRB1, ART1, ART5, ASCL3, ASRGL1, ATG13, ATL3, ATM, ATP5MG, B3GAT1, B3GNT6, B4GALNT4, BACE1, BARX2, BATF2, BBOX1, BCO2, BDNF, BEST1, BIRC2, BIRC3, BKGD, BMAL1, BRSK2, BTBD10, BTG4, BUD13, C11orf52, C11orf58, C11orf65, C11orf68, C11orf86, C11orf91, C11orf97, C2CD3, CADM1, CAPN1, CAPN5, CAPRIN1, CARS1, CASP1, CASP5, CAT, CATSPERZ, CAVIN3, CBL, CCDC15, CCDC179, CCDC34, CCDC73, CCDC81, CCDC83, CCDC88B, CCDC90B, CCKBR, CD44, CD59, CD82, CDCA5, CDON, CELF1, CEP126, CEP164, CEP295, CEP57, CFAP300, CFAP68, CHEK1, CHID1, CHKA, CHORDC1, CHRDL2, CHST1, CKAP5, CLCF1, CLMP, CLP1, CLPB, CNOT12, CNTN5, COPB1, CPSF7, CPT1A, CREB3L1, CRTAM, CRY2, CSKMT, CSRP3, CSTF3, CSTPP1, CTNND1, CTR9, CTSC, CTTN, CUL5, CWF19L2, DAGLA, DCDC1, DCHS1, DCPS, DCUN1D5, DDB1, DDB2, DDIAS, DDX10, DDX25, DDX6, DEAF1, DENND2B, DENND5A, DEPDC7, DEUP1, DGAT2, DGKZ, DIXDC1, DKK3, DLAT, DLG2, DNAJC24, DNHD1, DPF2, DPP3, DRD2, DSCAML1, DTX4, DUSP8, DYNC2H1, E2F8, EED, EFEMP2, EHD1, EHF, EIF3F, EIF4G2, ELF5, ELMOD1, ELP4, EML3, EMSY, ENDOD1, ESAM, ETS1, EXPH5, EXT2, F2, FADS3, FAM168A, FAM180B, FAM76B, FAR1, FAT3, FBXO3, FCHSD2, FDX1, FERMT3, FEZ1, FGF19, FGF3, FHIP1B, FIBP, FLI1, FNBP4, FOLH1, FSHB, FTH1, FXYD2, FXYD6, FXYD6-FXYD2, FYRD1, GAB2, GAL3ST3, GALNT18, GANAB, GAS2, GDPD4, GDPD5, GLB1L2, GLB1L3, GLYATL1, GLYATL2, GPR83, GRAMD1B, GRIA4, GRIK4, GRM5, GTF2H1, GUCY1A2, HARBI1, HBD, HBG2, HEPACAM, HEPHL1, HIKESHI, HINFP, HIPK3, HMBS, HOATZ, HPS5, HSD17B12, HSPA8, HTR3A, IFITM10, IFT46, IFTAP, IGHMBP2, IGSF22, IGSF9B, IL10RA, IL18, ILK, IMMP1L, INCENP, INSC, INTS4, INTS5, IPO7, IRAG1, JAM3, JAML, JHY, KBTBD4, KCNC1, KCNJ11, KCNJ5, KCNQ1, KCTD14, KCTD21, KDM2A, KDM4D, KIAA1549L, KIF18A, KIRREL3, KLC2, KLHL35, KMT2A, KMT5B, LARGE2, LAYN, LBHD1, LDHA, LDHAL6A, LDHC, LDLRAD3, LGALS12, LGR4, LIPT2, LMO1, LMO2, LRP4, LRP5, LRRC32, LRRC4C, LRRN4CL, LRTOMT, LTBP3, LUZP2, MACROD1, MADD, MAJIN, MAML2, MAP3K11, MAP6, MAPK8IP1, MARK2, MCAM, ME3, MED17, METTL15, MICAL2, MMP20, MMP26, MMP27, MMP3, MMP8, MOB2, MOGAT2, MPEG1, MPPED2, MRE11, MRGPRF, MRGPRX3, MRPL23, MRPL48, MS4A10, MS4A15, MS4A2, MS4A3, MS4A4A, MS4A6A, MS4A8, MSANTD2, MSANTD4, MTCH2, MTMR2, MTNR1B, MUC5B, MYBPC3, MYO7A, MYOD1, MYRF, NAA40, NAALAD2, NAP1L4, NARS2, NAT10, NAV2, NCAM1, NCAPD3, NCR3LG1, NDUFC2, NDUFC2-KCTD14, NDUFS3, NECTIN1, NELL1, NEU3, NFRKB, NKAPD1, NLRX1, NNMT, NOX4, NPAS4, NPAT, NR1H3, NRGN, NRIP3, NRXN2, NTM, NUCB2, NUMA1, NUP160, NUP98, NXPE1, NXPE2, NXPE4, OAF, OLFML1, OPCML, OR10A6, OR51A4, OR51B5, OR5AP2, OR8B8, OR9Q1, OSBP, OSBPL5, OTOG, OTUB1, OVCH2, P2RX3, P4HA3, PAAF1, PACS1, PACSIN3, PAFAH1B2, PAK1, PAMR1, PANX1, PARVA, PATE1, PATE2, PATL1, PAX6, PC, PCF11, PCNX3, PCSK7, PDE2A, PDE3B, PDGFD, PDHX, PELI3, PGA3, PGA5, PGAP2, PGM2L1, PGR, PHF21A, PHLDB1, PHRF1, PICALM, PIK3C2A, PIWIL4, PKNOX2, PLAAT3, PLAAT5, PLEKHA7, PLET1, POGLUT3, POLD3, POU2AF1, POU2AF2, POU2F3, PPFIA1, PPFIBP2, PPME1, PPP1CA, PPP2R1B, PPP6R3, PRCP, PRDM10, PRDM11, PRG3, PRMT3, PRPF19, PRR5L, PRRG4, PRSS23, PSMA1, PSMC3, PSMD13, PTPRJ, PTS, PYGM, QSER1, RAB30, RAB38, RAB3IL1, RAB6A, RAG1, RAG2, RASGRP2, RBM14-RBM4, RBM4, RBM7, RCN1, RCOR2, RDX, RELA, RELT, RHOD, RIC3, RNF121, RNF141, RNF169, RNF214, ROBO3, ROBO4, RPL27A, RPS3, RRAS2, RRM1, RRP8, RSF1, RTN3, SAA2, SAA2-SAA4, SAAL1, SAC3D1, SART1, SBF2, SC5D, SCGB1D2, SCGB2A1, SCN2B, SCN4B, SCUBE2, SCYL1, SERGEF, SERPING1, SESN3, SF1, SHANK2, SIAE, SIDT2, SIK2, SIK3, SIRAL1, SIRT3, SLC17A6, SLC1A2, SLC22A11, SLC22A25, SLC22A9, SLC35C1, SLC35F2, SLC36A4, SLC37A2, SLC37A4, SLC43A1, SLC43A3, SLC5A12, SLC67A1, SLC6A5, SLCO2B1, SMCO4, SMIM35, SMTNL1, SNX15, SNX19, SORL1, SOX6, SPATA19, SPCS2, SPINDOC, SPON1, SPTBN2, ST14, ST3GAL4, STARD10, STIM1, STIP1, STK33, STT3A, STX3, SWAP70, SYT12, SYT13, SYT7, SYT8, SYT9, SYTL2, SYVN1, TAF1D, TALDO1, TBC1D10C, TBCEL, TCN1, TCP11L1, TEAD1, TECTA, TENM4, TESMIN, TEX12, THAP12, THYN1, TIMM8B, TKFC, TMEM109, TMEM123, TMEM126A, TMEM126B, TMEM132A, TMEM135, TMEM179B, TMEM218, TMEM25, TMEM258, TMEM45B, TMEM9B, TMPRSS13, TMPRSS4, TMPRSS5, TMX2, TNNI2, TNNT3, TOP6BL, TP53AIP1, TP53I11, TPH1, TREH, TRIM22, TRIM29, TRIM3, TRIM34, TRIM44, TRIM48, TRIM49, TRIM49D1, TRIM49D2, TRIM5, TRIM51, TRIM6, TRIM6-TRIM34, TRIM64C, TRIM66, TRIM68, TRPC6, TSG101, TSGA10IP, TSPAN18, TTC12, TTC17, TTC9C, TUB, TUT1, TYR, UBASH3B, UBE2L6, UBE4A, UBXN1, UCP2, UEVLD, USH1C, USP2, USP28, USP47, UVRAG, VPS11, VPS26B, VPS37C, VPS51, VSIG2, VSTM5, VWA5A, VWCE, WEE1, WNT11, WT1, XRRA1, YAP1, ZBED5, ZBTB16, ZBTB44, ZC3H12C, ZDHHC13, ZNF143, ZNF214, ZNF215, ZNF408, ZNRD2, ZW10

Column: mmc2.xlsx-R14H11-Chinese; mmc2.xlsx-R14H11-Human
Genes (141): AAMDC, AASDHPPT, ACCS, ACER3, ALKBH3, ANKRD49, ANO3, AQP11, ARCN1, ART5, ASRGL1, ATP5MG, BACE1, BARX2, BMAL1, BTBD10, CAPN1, CARS1, CBL, CCDC90B, CD59, CHID1, CHORDC1, CLP1, CLPB, CSTF3, CTNND1, CTSC, CTTN, DCUN1D5, DDB2, DKK3, DLAT, DNAJC24, EED, EHD1, ELF5, ELMOD1, F2, FAM168A, FAM76B, FBXO3, FCHSD2, FEZ1, FGF3, FHIP1B, FXYD6, GANAB, GAS2, GPR83, HARBI1, HINFP, HMBS, IL18, ILK, JAML, KBTBD4, KCNC1, KCNJ11, KDM2A, KMT5B, LGR4, LMO2, LRTOMT, MACROD1, MAP3K11, MED17, METTL15, MPPED2, MRPL23, MTMR2, NDUFS3, OR51B5, OSBP, PAAF1, PAFAH1B2, PATE2, PAX6, PC, PDE2A, PELI3, PGAP2, PGM2L1, PGR, PHF21A, PICALM, PIWIL4, PLAAT3, PLAAT5, PPME1, PRCP, PRPF19, PRR5L, PRSS23, PSMA1, PTS, PYGM, QSER1, RAB30, RAB6A, RAG1, RASGRP2, RIC3, RNF121, RNF141, RRM1, SCN2B, SESN3, SIAE, SIRAL1, SLC1A2, SLC35F2, SLC37A4, SLCO2B1, SPCS2, SPON1, ST3GAL4, STIM1, STT3A, TAF1D, TBCEL, TCP11L1, TIMM8B, TMEM123, TMEM126A, TMX2, TRIM22, TRIM29, TRIM3, TRIM34, TRIM44, TRIM5, TRIM6, TRIM68, TSG101, TSPAN18, TTC9C, UBASH3B, USP2, VPS26B, ZBTB16

Column: mmc2.xlsx-R15H9-Chinese_Gene
Genes (139): ABITRAM, ACO1, AIF1L, AK3, ALG2, ANGPTL2, ANP32B, APTX, AQP3, ARHGEF39, ATOSB, ATP6V1G1, AUH, B4GALT1, BICD2, BRD3, CAAP1, CCL19, CD274, CDC26, CDC37L1, CDK20, CDK9, CENPP, CKS2, CNTFR, DAPK1, DBH, DCTN3, DIRAS2, DNAJC25, EEIG1, ELAVL2, EXOSC3, FAM78A, FBP1, FBP2, FKTN, FRRS1L, FUBP3, FXN, GALNT12, GKAP1, GLE1, GLIPR2, GNA14, GNAQ, GTF3C4, HACD4, HNRNPK, HSD17B3, HSDL2, JAK2, KIAA1958, KLF9, KLHL9, LCN1, LHX2, LPAR1, LRRC8A, MAMDC2, MED22, MED27, MOB3B, MTAP, NAA35, NAIF1, NFIL3, NMRK1, NPR2, NTMT1, NTNG2, NTRK2, NUDT2, PALM2AKAP2, PDCD1LG2, PLAA, PLPPR1, PMPCA, PRPF4, PSMB7, PTAR1, RAB14, RAD23B, RANBP6, RBM18, RC3H2, RCL1, RIGI, RMI1, RNF20, RORB, RUSC2, SEC61B, SH3GLB2, SHC3, SLC1A1, SLC25A51, SLC31A1, SLC71A2, SMU1, SNAPC3, SPTAN1, STOM, STOML2, STRBP, STX17, STXBP1, SURF4, SYK, TAL2, TBC1D13, TDRD7, TLE1, TLR4, TMEM215, TMEM252, TMEM38B, TMOD1, TNFSF15, TNFSF8, TOR2A, TRAF1, TRIM32, TRMT10B, TXN, UBAP1, UCK1, UGCG, URM1, VAV2, VLDLR, ZBTB26, ZBTB5, ZBTB6, ZCCHC7, ZER1, ZNF189, ZNG1A

Column: mmc2.xlsx-R15H9-Human_Gene
Genes (454): ABCA1, ABHD17B, ABITRAM, ABL1, ACER2, ACO1, ACTL7A, ADAMTS13, ADAMTSL1, AGPAT2, AGTPBP1, AIF1L, AK3, AK8, AKNA, ALAD, ALDH1A1, ALDH1B1, AMBP, ANGPTL2, ANKS6, ANP32B, AOPEP, APBA1, APTX, AQP7, ARHGEF39, ARPC5L, ASPN, ASS1, ASTN2, ATP6V1G1, AUH, B4GALT1, BARHL1, BBLN, BICD2, BNC2, BRD10, BRD3, BRINP1, BSPRY, C5, C9orf153, C9orf50, C9orf72, C9orf78, C9orf85, CA9, CAAP1, CARD19, CARNMT1, CAVIN4, CCDC107, CCDC171, CCDC180, CD274, CDC14B, CDC37L1, CDK5RAP2, CDKN2A, CEMIP2, CENPP, CEP78, CER1, CERCAM, CFAP77, CFAP95, CHMP5, CIMIP2A, CIZ1, CLTA, CNTFR, CNTLN, CNTNAP3, CNTRL, COL15A1, COL27A1, COL5A1, CORO2A, CRAT, CRB2, CTNNAL1, CTSV, CYLC2, DAB2IP, DAPK1, DCAF10, DCAF12, DDX31, DENND1A, DENND4C, DIRAS2, DMRT1, DMRT2, DMRT3, DNAI1, DNAJA1, DNAJB5, DNAJC25-GNG10, DNM1, DOCK8, DYNC2I2, ECM2, ECPAS, EEIG1, EGFL7, ELAVL2, ELP1, ENG, ENTREP1, EPB41L4B, EQTN, ERMP1, ERP44, EXOSC2, FAM120A, FAM163B, FAM219A, FAM221B, FAM78A, FANCC, FANCG, FBP1, FBP2, FBXO10, FGD3, FIBCD1, FKBP15, FKTN, FNBP1, FOCAD, FPGS, FREM1, FRMD3, FRMPD1, FRRS1L, FSD1L, FUBP3, FXN, GABBR2, GALNT12, GAPVD1, GARNL3, GCNT1, GDA, GFI1B, GGTA1, GKAP1, GLDC, GLE1, GLIPR2, GLIS3, GLT6D1, GNA14, GNAQ, GNE, GNG10, GOLGA1, GOLM1, GPR107, GRHPR, GRIN1, GRIN3A, GSN, GTF3C4, GTF3C5, HABP4, HACD4, HAUS6, HDHD3, HEMGN, HMCN2, HSD17B3, HSDL2, IARS1, IDNK, IFT74, IGFBPL1, IL11RA, IL33, INIP, INSL6, INVS, IPPK, ISCA1, JAK2, KANK1, KCNT1, KCNV2, KDM4C, KIAA1958, KIF12, KIF24, KIF27, KLF4, KLF9, KYAT1, LAMC3, LHX2, LHX6, LINGO2, LMX1B, LPAR1, LRRC19, LRSAM1, LURAP1L, MAMDC2, MAN1B1, MAPKAP1, MED27, MEGF9, MELK, MLANA, MLLT3, MOB3B, MORN5, MPDZ, MRRF, MSANTD3, MSANTD3-TMEFF1, MTAP, MUSK, MVB12B, MYMK, MYORG, NAA35, NACC2, NAIF1, NANS, NCBP1, NCS1, NDUFA8, NEK6, NFIB, NFIL3, NFX1, NIBAN2, NINJ1, NMRK1, NOL8, NOTCH1, NPR2, NR4A3, NR5A1, NR6A1, NTMT1, NTNG2, NTRK2, NUDT2, NUP188, NUP214, NUTM2F, NUTM2G, ODF2, OGN, OLFM1, OLFML2A, OR1J2, ORM1, OSTF1, PALM2AKAP2, PAPPA, PAX5, PBX3, PCSK5, PDCD1LG2, PDCL, PGM5, PHF19, PHF2, PIGO, PIP5K1B, PKN3, PLAA, PLGRKT, PLPPR1, POLE3, POLR1E, POMT1, PPP6C, PRPF4, PRRC2B, PRRX2, PRSS3, PRUNE2, PRXL2C, PSAT1, PSIP1, PSMB7, PTAR1, PTBP3, PTCH1, PTGES2, PTGR1, PTGS1, PTPDC1, PTPN3, PTPRD, PUM3, QNG1, QSOX2, RAB14, RABEPK, RABGAP1, RABL6, RAD23B, RALGDS, RALGPS1, RAPGEF1, RASEF, RC3H2, RCL1, RECK, RFX3, RGS3, RIC1, RIGI, RMI1, RNF20, RNF38, ROR2, RORB, RRAGA, RUSC2, RXRA, S1PR3, SARDH, SAXO1, SCAI, SEC16A, SECISBP2, SEMA4D, SETX, SH2D3C, SH3GL2, SH3GLB2, SHB, SHC3, SHOC1, SLC1A1, SLC24A2, SLC25A51, SLC27A4, SLC28A3, SLC31A1, SLC31A2, SLC35D2, SLC44A1, SLC71A2, SMARCA2, SMC2, SMC5, SMU1, SNAPC3, SNX30, SPACA9, SPAG8, SPATA31C1, SPATA31D1, SPATA31D4, SPATA31E1, SPATA6L, SPIN1, SPINK4, SPMIP6, SPTAN1, SPTLC1, SSNA1, STKLD1, STOM, STRBP, STX17, STXBP1, SURF4, SUSD1, SVEP1, SWI5, SYK, TBC1D2, TDRD7, TEK, TEX10, TGFBR1, TJP2, TLE1, TLE4, TLN1, TMC1, TMEFF1, TMEM245, TMEM268, TMEM38B, TMEM8B, TMOD1, TNC, TNFSF15, TNFSF8, TOR1A, TPRN, TRAF1, TRAF2, TRIM14, TRIM32, TRMO, TRMT10B, TRPM3, TRPM6, TRUB2, TSC1, TSTD2, TTC39B, TTLL11, TUT7, TXN, TXNDC8, TYRP1, UBAP1, UBAP2, UBE2R2, UBQLN1, UGCG, UHRF2, UNC13B, URM1, USP20, VAV2, VLDLR, VPS13A, WDR31, WDR38, WHRN, WNK2, XPA, ZBTB34, ZBTB43, ZBTB5, ZCCHC7, ZDHHC21, ZFAND5, ZFP37, ZNF169, ZNF189, ZNF367, ZNF462, ZNF483, ZNF484, ZNF510, ZNF618, ZNF782, ZNF79, ZNF883, ZNG1A, ZNG1E
